Source: Rummagene, which extracts columns of genes from supplementary tables. Genes are given as human symbols even where the study used another organism, and not in the table's order.

Genes (51): HAO1, HMGB1, PDE7B, FGF23, ENPP3, PDE3A, ESRRG, CHRNB4, HMGCR, TACSTD2, NPR3, IL6R, CDK6, APOB, PCSK9, P2RX3, APCS, FN1, CDK8, PRMT5, MET, TGFB2, CACNB2, FTO, PRKCA, RHD, ADAMTS5, UMPS, IL6, ADRB1, KCNH2, CCN2, ABCC9, COL4A2, PDGFRA, TNFSF12, LPA, ITGAV, AOC1, RPS23, KCNJ2, ELN, SRD5A2, CCKBR, RPS6KA3, ABL1, CACNA1C, TNFSF4, PTK2, S1PR2, PDGFRB
Column: v1.xml-Table_1-Gene

Genes (47): RAB11FIP2, DZIP1, ARHGEF17, TNFSF4, XRCC4, ALPK3, PINX1, KCNJ2, PDE3A, ZPR1, TNFSF12, HMGB1, EPS15L1, SPRED2, SPRY2, RPS6KA3, SIRT3, LRP12, PALMD, DAAM1, TTN, DSTYK, EDEM3, CDH2, MIMS1, GATA4, CHST3, TTC32, PPTC7, PHF2, RIC8A, CHD4, CBFA2T2, WWTR1, DCHS1, SORBS1, SLMAP, MECOM, CEP85L, ACTN2, TBX5, PARVA, RNF144A, PLEKHM2, NF1, SGCG, RBM20
Column: v1.xml-Table_2-Gene

Genes (302): ZNF592, LYZL1, PIGU, EBF2, CDC27, NINJ2, BRCA1, BLID, APOB, PROX1, TNP1, SCAPER, BUD13, CHODL, PCNX1, NAV1, HAUS6, NYAP2, API5, FAM110B, FGF6, ESRRG, ATP13A2, ABCC9, FBRSL1, FBXL17, CHRNB4, ISL1, CDAN1, GATA2, FLNB, HORMAD2, DHX8, SMG6, MAML2, SORL1, FBN2, ATP2B1, DENND4C, CELSR2, JCAD, ALPL, BAHCC1, ADAMTS5, ERC2, OR8A1, NLRP6, EIF5AL1, MEOX1, RPLP2, IL6R, NDP, CAPN2, SMYD2, TREML2, MSRB3, HIVEP1, CYP24A1, RHD, PHLDA1, MGAT5, NOL4L, MYEOV, FBXO46, MYOCD, NPR3, ATXN2, NFATC4, SETD4, LTBP4, MN1, CRADD, BAG3, CTNNA3, TREM2, KRR1, BCAT1, CAMK2G, CFHR2, CDK6, OTUD7B, COMP, PRRX1, CEP170, PLB1, SSC4D, CEP83, AREL1, LPA, KDM5B, IGFBP5, MGST2, MYC, CHST6, DLG5, TINCR, CFAP95, CACNB2, GLI3, PIDD1, ZEB2, JMJD1C, TEAD1, RGS3, HACE1, RND3, P2RX3, ACKR3, ARID1B, HAO1, FTO, LPL, CDKN1A, NMBR, TOMM7, CMKLR1, RSRP1, STPG2, MTA3, SCARB1, FNDC3B, NDE1, LEF1, ENPP3, HERC1, ANGPTL4, CHSY1, PBX2, MYMK, DOCK6, PGAP3, SLC22A3, HLA-B, ALDH1A2, MUC4, CADM1, ANLN, SNTG2, GPC6, CCDC188, FADS1, MYH11, MAF, AKAP13, ADAMTS10, CNTN2, SNX16, CFDP1, HLA-DQB1, JAG1, TMEM40, LCORL, TRIOBP, AFAP1, LYSMD4, MSRA, DGKB, MAP2K4, OR5D3, CCDC34, ADAMTS7, KCNH2, HAS1, TGFB2, ANKS3, ANKRD7, TMEM258, MFSD6, ARHGAP24, ADTRP, FURIN, ARHGEF26, PITPNB, CFH, MAN2A2, GLIS1, SNTA1, NCOA7, LRRFIP2, FOXL1, CAVIN3, ELMO1, C11orf58, CDK8, MAD2L1, IGFBP2, BNC2, FAM171B, SIRAL2, ROBO4, MFAP2, SYT2, ADRB1, PCCB, PCSK9, TNS1, ACTR2, PDHA2, USP3, AEBP2, COBL, DST, ACAN, HNF1A, ISG20, CCKBR, MYSM1, FCN3, DLC1, ODF2L, EBF1, PPT2, ELN, PLEKHA1, SLC35F1, ITGAV, LTBP2, FGGY, STEAP1B, RBL2, MRC2, COLEC11, MET, MYT1, ATXN1, APOE, ADCY4, TUT7, PSRC1, PITX2, NFATC1, KIF26B, ASXL2, FGF23, DAP, CACNA1C, SIPA1L1, APCS, ADAMTS3, ATG7, LYPLAL1, FN1, MTAP, FAM107B, LMCD1, HHEX, BET1L, NBPF3, ME3, ITCH, MMADHC, TMEM170A, MARK3, SPTBN1, HEATR1, FADS2, MEIOSIN, ANKH, AOC1, FES, STRN, MTA1, ERG, TMEM44, CCND2, ERCC4, AS3MT, CREB5, RNF213, MEGF9, COL4A2, KALRN, FER, LDLR, DDAH1, GPATCH2, FERD3L, ASCC2, KLF2, CCN2, CBR1, MYRF, CUBN, NRG1, FAT4, CEP120, SLC44A2, ABCG8, SRD5A2, HMGCR, LRRC4C, MGRN1, MYLK4, MFHAS1, HCN1, CTAGE1, IL6, DYSF, FARP2, FARP1, STT3B, ABL1
Column: mmc1.docx-0-Gene

Paper: PMC13780969
